Paper: PMC9731493
Source: Rummagene, which extracts columns of genes from supplementary tables. Genes are given as human symbols even where the study used another organism, and not in the table's order.

Column: pone.0278774.s004.xlsx-正相关-Query
Caption: 3C. Moreover, the detailed description of the genes co-expressed with FERMT2 were listed in **S1 Table**  The detailed description of the genes co-expressed with FERMT2.(XLSX)  Click here for additional data file
Genes (64): ACTA2, AKT3, AMOTL1, ANTXR1, AOC3, BNC2, C14orf132, C1S, CACNA2D1, CALD1, CALHM5, CLIP3, CLMP, CNRIP1, DACT3, DDR2, DNAAF9, DNAJB5, DSEL, DZIP1, EFS, ELOVL4, EMILIN1, FBLN5, FBN1, FBXL7, FEZ1, FILIP1L, FRMD6, FSTL1, GLI3, GNB4, GUCY1A1, GUCY1B1, IRAG1, JAM3, LAMA4, LAYN, LHFPL6, LMOD1, LRCH2, MPDZ, MRAS, MRGPRF, MSRB3, MYLK, NAP1L3, NEXN, PDLIM3, PEG3, RAB34, RNF150, SDC2, SGCD, STON1, SYDE1, SYT11, TAGLN, TCF4, TMEM200B, TNS1, TSHZ3, TSPYL5, ZEB1

Column: pone.0278774.s004.xlsx-负相关-MRPL37
Genes (59): AP1M2, ATP5F1C, ATP5F1D, ATP5IF1, ATP5MC1, ATP5MC3, ATP5ME, AURKAIP1, C6orf136, CHCHD10, COQ9, COX5A, COX5B, COX6A1, COX7A2, COX8A, DAZAP1, DUS1L, ECHS1, ENDOG, FAM162A, GALE, HNRNPAB, KDF1, MCRIP2, MGST2, MRPL12, MRPL27, MRPS2, MRPS25, MRPS34, MRPS5, MXD3, NDUFA10, NDUFA7, NDUFC1, NDUFS3, NDUFS7, PAM16, PKP3, PLEKHJ1, POLR2H, PTGES2, RNF126, SFXN4, SLC25A10, SLC25A39, SNRPA, THAP4, TMEM54, TPRN, TSEN54, TUBB4B, UQCC2, UQCRC1, UQCRH, UQCRQ, ZDHHC12, ZNF593

Column: pone.0278774.pdf-2-B
Genes (7): APC, FAT4, KRAS, MUC16, SYNE1, TP53, TTN
